Paper: PMC4624340
Source: Rummagene, which extracts columns of genes from supplementary tables. Genes are given as human symbols even where the study used another organism, and not in the table's order.

Column: v1.xml-Table_1-sGrowth_Factor
Genes (7): VEGFA LIF EGF IGF2 BDNF IGF1 AREG
